Paper: PMC7615810
Source: Rummagene, which extracts columns of genes from supplementary tables. Genes are given as human symbols even where the study used another organism, and not in the table's order.

Column: EMS194559-supplement-Table_S5.xlsx-Tab4-Upstream_Regulator
Genes (970): A2M ABCA1 ABCA4 ABCB7 ABL2 ABLIM1 ABLIM2 ABLIM3 ACLY ACO1 ACOX1 ACSS2 ACTA2 ACVRL1 ADAM10 ADAM17 ADAMTS12 ADCYAP1 ADGRE2 ADIPOQ ADORA2A ADRB1 AGRP AGT AGTRAP AHR AJUBA AK1 AKT1 AKT2 AKT3 ALB ALKBH5 AMBRA1 AMPH ANGPT2 ANGPTL4 ANXA1 APAF1 APBA3 APC APLN APLNR APOA4 APOB APOE APP AQP1 AR ARFRP1 ARHGAP5 ARID1A ARL6IP5 ARNT ARNT2 ASAH1 ASB9 ASCL5 ASGR1 ASXL1 ASXL2 ATF3 ATF4 ATF6 ATG5 ATG7 ATIC ATM ATP2A1 ATP2B2 ATP5F1A ATP5IF1 ATP5PO ATP6V0A1 ATXN2 AZGP1 BACH1 BAG1 BAX BCO2 BDNF BHLHE40 BID BLACAT1 BMAL1 BMP2 BMP7 BMPR2 BRAF BRD2 BRD3 BRD4 BRD7 BSG C1QA C1QTNF1 CA9 CAB39L CACNA1C CALCA CASK CASQ2 CAT CAV1 CCDC12 CCL20 CCN5 CCNC CCND1 CCR2 CD28 CD300LF CD36 CD38 CD40 CD44 CD82 CDC14A CDC42BPB CDC73 CDCP1 CDH2 CDK5RAP3 CDK6 CDKN1A CDKN1B CDKN2B CDR2 CEBPA CEBPB CEBPD CENPN CETP CFD CFHR3 CFI CFTR CGA CHCHD10 CHCHD6 CHD8 CHI3L1 CHKB CHUK CIDEC CIP2A CITED2 CLDN1 CLDN10 CLDN7 CLN3 CLPB CLPP CLSTN1 CLUH CMTM8 CNBP CNTF CNTNAP2 COL10A1 COL4A3 COL5A1 COL6A1 COMMD1 COPS5 CPT1B CPT1C CPXM1 CR1L CREB3L1 CREBBP CRTC1 CSF1 CSF3 CSRP3 CST5 CTBP1 CTDSP1 CTF1 CTH CTNNA1 CTNNB1 CTNND1 CTNS CTSV CUL3 CUL7 CUX1 CXCL12 CYP27A1 CYP7A1 CYSLTR1 DAB2IP DAG1 DBP DCX DDIT3 DDX3X DDX5 DES DGAT1 DHX36 DKK3 DLC1 DLGAP1 DLX1 DMD DNAJB4 DNAJC24 DNMT3A DOT1L DPH2 DRAP1 DUOXA1 DYRK1A DYSF E2F1 EDN1 EDN3 EEF1G EFEMP1 EGF EGFR EGR3 EHD1 EHMT1 EID1 EIF2AK3 EIF2B3 EIF2B5 EIF3E EIF4E EIF4G2 EIF5A2 EIF6 ELAVL1 ENO1 EP300 EPAS1 EPC1 EPO ERBB2 ERBB3 ERBB4 ERFE ERG ERN1 ESR1 ESR2 ESRP1 ESRRA ESRRG EXOC8 F2 F2R FA2H FABP4 FASN FASTKD4 FBXO32 FBXW7 FDCSP FDFT1 FDX2 FDXR FFAR1 FGF1 FGF19 FGF2 FGF21 FGF3 FGF7 FGFR1 FGFR2 FGFR4 FICD FILIP1 FITM2 FKBP5 FLCN FLT1 FMR1 FN1 FOLR1 FOS FOXA1 FOXA2 FOXA3 FOXF2 FOXK2 FOXO1 FOXO3 FOXO4 FOXP4 FOXQ1 FUS FUT8 FXN FZD4 FZD7 G6PC1 GABARAP GABARAPL1 GABARAPL2 GABBR1 GAMT GAST GATA1 GATA4 GATA6 GCG GDF15 GDNF GFAP GFER GGCX GH1 GK GLIPR2 GMNN GNA12 GNA15 GNB1 GNRH2 GPAT4 GPD1 GPER1 GPX4 GPX5 GPX6 GRM5 GRN GSR GTF2H4 GTF2I H1-6 H2AX HAX1 HBP1 HDAC1 HDAC2 HDAC3 HDAC4 HDAC5 HDAC6 HERC3 HEXIM1 HFE HGF HIF1A HIPK2 HK2 HMG20A HMGA1 HMGB2 HMMR HNF1A HNF1B HNF4A HNF4G HNRNPA1 HNRNPA2B1 HNRNPAB HNRNPDL HNRNPH1 HNRNPR HOXA10 HOXA4 HOXA9 HOXB5 HOXD3 HRAS HSD11B1 HSF1 HSF2 HSP90B1 HSPA5 HSPA9 HSPB8 HSPG2 HTR1A HTR7 HTT HYAL1 IBSP ID1 IDH1 IDH2 IER3IP1 IFNG IFRD1 IFT88 IGF1 IGF1R IKBKB IKBKE IL10 IL10RA IL15 IL1B IL2 IL20 IL3 IL4 IL5 IL6 IL6R IL9 ILF3 INHA INS INSIG2 INSR IPMK IQSEC1 IREB2 IRF2 IRF4 IRS1 ISG15 ITGA6 ITGB1 JAG1 JAK2 JUN JUNB JUND KAT2A KAT2B KAT5 KCNJ2 KCNT1 KDELR1 KDM1A KDM4B KDM5A KDM8 KIF3A KITLG KLF1 KLF11 KLF15 KLF2 KLF3 KLF4 KLF5 KLF6 KRAS KRT8 LAMA4 LARP1 LASP1 LASP1NB LDHB LDLR LEP LEPR LIMA1 LIMS1 LIPC LIPE LMF1 LMNA LONP1 LPCAT3 LPIN1 LPL LPXN LRP1 LRP2 LRRC32 LTBP2 MACROH2A1 MAD2L2 MAFB MAP2K1 MAP2K5 MAP2K6 MAP2K7 MAP3K4 MAP4K4 MAPK1 MAPK14 MAPK9 MAPKAPK2 MAPT MASTL MAT1A MBTPS1 MCAM MCM10 MCU MDM4 MECP2 MED1 MED13 MED16 MED28 MED30 MEDAG MEF2C MEF2D METTL14 METTL4 MFN1 MGA MGAT1 MGAT3 MGLL MIA MIEF2 MIGA2 MITF MKNK1 MLIP MLXIPL MMP11 MMP12 MMP3 MNT MOGAT1 MOS MPL MRAS MRPS18B MRTFA MRTFB MSI2 MSTN MTBP MTO1 MTOR MTTP MTUS1 MTX2 MUC1 MXD1 MYB MYBL2 MYC MYCBP MYCL MYCN MYL2 MYO1B MYOC MYOD1 MYPN NAALADL2 NAMPT NCAPG NCOA1 NCOA2 NCOA3 NEDD9 NELFB NEUROG1 NFASC NFAT5 NFE2L2 NFIX NFKBIA NFU1 NFYA NFYB NGFR NHERF1 NKX2-1 NKX2-3 NLRC5 NME1 NOBOX NOL3 NOSTRIN NOTCH1 NOTCH3 NOX4 NPAS1 NPC1 NQO1 NR0B2 NR1H2 NR1H3 NR1H4 NR1I2 NR1I3 NR3C1 NR4A1 NR4A3 NR6A1 NRAS NRF1 NRG1 NRIP1 NSD3 NSRP1 NSUN6 NTF3 NTRK3 NUPR1 OGA OGG1 OLFM2 OMA1 ONECUT1 OSM OVOL2 P4HB PAK4 PALMD PAX3 PBX1 PCYT2 PDCD4 PDE1A PDE4D PDIA6 PDLIM1 PDX1 PER3 PEX5 PGR PGRMC2 PHF6 PIAS1 PIK3CA PIK3CB PIK3R1 PIKFYVE PIP5K1A PITX2 PIWIL1 PKD1 PKM PKN1 PKNOX2 PLA2R1 PLAGL1 PLAT PLAU PLAUR PLCB1 PLCD1 PLCG1 PLG PLIN5 PLN PML PNPLA2 PNPLA8 PODXL POR POU2F1 POU5F1 PPARA PPARD PPARG PPARGC1A PPARGC1B PPID PPP1R1A PPP1R26 PPP1R3A PPP2CA PPP3CA PPP3R1 PRDX6 PREX1 PRKAA2 PRKAG3 PRKCG PRKCI PRKG1 PRL PRMT6 PRNP PROKR1 PRR11 PRR13 PSEN1 PSEN2 PSMB9 PSMC3IP PSMD10 PSMD4 PSME3 PTBP1 PTBP3 PTCD1 PTEN PTGER4 PTGR2 PTK2B PTK7 PTN PTP4A1 PTP4A2 PTP4A3 PTPRM PTPRR PYCR1 QKI RAB11FIP1 RAB2A RAB7A RAF1 RAPGEF1 RAPGEF4 RASAL2 RB1 RBBP7 RBBP9 RBM20 RBP2 RBPJL RCAN1 RDX REEP5 RELA RETNLB RGS16 RGS2 RHBDD1 RHOJ RICTOR RNASEH2B RND3 RNH1 ROR1 RORA RORC RPL39 RPL9 RPS15 RPTOR RRAS2 RRP1B RTKN RTN4 RUNX1 RUNX3 RXRA RYR1 S100A9 S100P SACK1A SALL4 SAR1B SATB1 SATB2 SBDS SCAP SCD SCGB3A2 SCN1B SCT SDHB SECISBP2 SEL1L SELENOS SENP1 SENP2 SENP7 SEPHS1 SERPINA1 SERPINA6 SERPINE1 SERPINH1 SESN2 SF3B1 SFN SFPQ SFTPA2 SFTPC SGPP2 SIGLEC8 SIM1 SIN3B SIRT1 SIRT3 SIRT6 SIX1 SIX2 SIX4 SKIC2 SKP2 SLC12A6 SLC13A1 SLC15A4 SLC17A7 SLC1A5 SLC22A5 SLC25A13 SLC27A2 SLC2A3 SLC51A SMAD3 SMARCA2 SMARCA4 SMARCA5 SMARCB1 SMTNL1 SMYD1 SNAI1 SNAI3 SNAP23 SNCA SNED1 SOD1 SORCS3 SORL1 SOST SOX1 SOX3 SOX4 SP1 SP110 SP3 SPDEF SPHK2 SPP1 SPTAN1 SPTBN1 SQSTM1 SRA1 SRC SREBF1 SRF SRSF1 SRSF2 SSRP1 ST13 ST6GALNAC1 STAR STAT1 STAT3 STAT4 STAT6 STEAP3 STK11 STK24 STRA8 STRN STX18 STXBP3 SUCNR1 SULT1E1 SUMO1 SUPT16H SYVN1 TAFAZZIN TARDBP TBC1D1 TCF3 TCF4 TCF7L2 TCOF1 TEAD1 TEAD3 TEAD4 TESC TET3 TFAM TFE3 TFEB TFRC TGFA TGFB1 TGFB1I1 TGFBR1 TGFBR2 TGIF2 TGS1 TH THAP1 THBS2 THBS4 THEM6 THRA TIA1 TICAM1 TIGAR TIMP3 TLE3 TMEM139 TMTC3 TNF TOP1MT TOR1A TOR1AIP1 TP53 TP53BP2 TP53INP1 TP63 TP73 TRAP1 TRAPPC1 TREX1 TRIB1 TRIB2 TRIM2 TRIM31 TRIM37 TRMT13 TSC1 TSC2 TSPO TUB TUSC3 TUT1 TWF2 TWIST1 TWIST2 TWNK TXNIP TXNRD1 UBA1 UBA2 UBA5 UBD UBE2E3 UBE2I UBE2L6 UBQLN1 UBQLN2 UCHL1 UCP1 UCP3 UFC1 UFL1 UGDH UPF1 UQCC3 USF1 USP7 USP8 VAMP3 VCAN VCP VDR VEGFA VEGFB VHL VKORC1 VWF WASF3 WBP2 WDFY2 WDR4 WDR48 WFS1 WNK3 WNT10B WNT5A WT1 XBP1 YAP1 YARS2 YWHAG YY1 ZBTB20 ZBTB7B ZC3H10 ZC3H13 ZDHHC2 ZEB1 ZNF106 ZNF143 ZNF148 ZNF217

Column: EMS194559-supplement-Table_S6.xlsx-Tab4-Upstream_Regulator
Genes (904): AAMDC ABCA2 ABCB4 ABLIM1 ABLIM2 ABLIM3 ACACA ACE ACLY ACO1 ACOX1 ACSL3 ACSS2 ACTA2 ACTB ACTG1 ADAM10 ADAM15 ADAM17 ADAMTS12 ADCYAP1 ADIPOQ ADORA2A ADRB1 AGER AGT AHR AIFM1 AIRE AK1 AKAP11 AKT1 AKT2 AKT3 ALDH2 ALKBH5 ANGPT2 ANTXR2 AP3B1 AP4E1 APBA2 APBB1 APC APC2 APLN APLNR APOC3 APOE APOH APP AR ARCN1 ARF3 ARHGAP24 ARHGAP4 ARHGDIG ARID1A ARID4A ARID4B ARID5B ARNT ASB9 ASCL5 ATG5 ATG7 ATN1 ATP5IF1 ATP5PO ATP6V1B1 ATP7B AURKA AZGP1 B3GALT2 BACE2 BACH1 BAG1 BANF1 BCAR3 BDNF BHLHE40 BID BIN1 BIRC5 BLACAT1 BMP7 BMPR2 BRD2 BRD7 BTNL2 C1QBP CA9 CAB39L CALCA CALHM1 CAMK2G CASP1 CASR CAV1 CBX5 CBX7 CCDC12 CCL20 CCN4 CCN5 CCR1 CCR2 CD247 CD28 CD300LF CD38 CD40 CD44 CDC42BPB CDC73 CDCP1 CDH1 CDH11 CDKN1A CDKN2A CDKN2B CDX2 CEBPA CEBPB CEBPE CEMIP CFTR CHCHD10 CHD5 CHI3L1 CHKB CHRM4 CIP2A CLCA2 CLDN1 CLDN10 CLDN7 CLEC11A CLN5 CLOCK CLPB CLPP CLUH CMTM8 CNBP CNTNAP1 COL18A1 COL5A1 COMMD1 COPS5 CPT1B CPT1C CRB2 CRTC1 CRYAB CSDE1 CSF1 CSF3 CSNK2A1 CSNK2A2 CST3 CST5 CTBP1 CTBP2 CTDSP1 CTF1 CTNNA1 CTNNB1 CTNND1 CTSB CTSS CTSV CUL3 CUL4B CUL7 CXCL12 CYGB CYP1A1 CYP4V2 DAB2IP DCSTAMP DDX3X DDX5 DEPTOR DGKE DHCR24 DHX36 DICER1 DKK3 DLGAP1 DMD DMRT1 DNAJC24 DNMT3A DNMT3B DPH2 DPYSL2 DVL1 DYSF E2F1 E4F1 ECE1 ECE2 EDN1 EDN3 EEF1G EEF2K EFEMP1 EGF EGFR EHD1 EHHADH EHMT1 EID1 EIF2B5 EIF4E EIF5A2 EIF6 ELAVL1 ELK1 ELOVL3 ELOVL5 ELSPBP1 EMP2 ENO1 ENTPD7 EPAS1 EPO ERBB2 ERBB3 ERBB4 ERG ERN1 ESR1 ESR2 ESRRA ESRRG ETV4 EXOC8 EZH2 F2 FA2H FAAH FABP4 FAM3B FAS FASN FBLN5 FBXO32 FBXW7 FDCSP FECH FGF1 FGF12 FGF19 FGF21 FGF3 FGFR4 FICD FILIP1 FLCN FLI1 FLT1 FMN2 FMO3 FMR1 FN1 FOLR1 FOS FOXA1 FOXA2 FOXA3 FOXC2 FOXF1 FOXF2 FOXM1 FOXO1 FOXO3 FOXO4 FOXQ1 FRAT2 FRS2 FUS FUT8 FXN FZD4 FZD7 FZD8 GAB2 GABARAP GABARAPL1 GABARAPL2 GABPB1 GAL3ST1 GALNT6 GAMT GAST GATA1 GATA4 GATA5 GATA6 GCK GDNF GFER GGA3 GH1 GLB1 GLI1 GLIPR2 GLIS1 GNA12 GNA13 GNA14 GNA15 GNAQ GNB3 GPD1 GPNMB GPX4 GPX5 GPX6 GRN GSAP GSE1 GSKIP GSR GSTO1 GSTT1 GSX2 GTF2F2 H1-6 H2AX H4C2 HAX1 HDAC3 HDAC5 HDAC6 HEMK2 HERC3 HEXIM1 HEY1 HEY2 HEYL HFE HGSNAT HIF1A HIPK2 HK2 HM13 HMG20A HMMR HNF1A HNF1B HNF4A HNF4G HNRNPA1 HNRNPA2B1 HNRNPH1 HNRNPK HOXA10 HOXA9 HOXB8 HOXC8 HOXD3 HRAS HRH3 HSD11B1 HSD17B4 HSF1 HSP90B1 HTR1A HTT IDH2 IFNB1 IFNG IFRD1 IGF1 IGF1R IGFBP2 IKBKE IL10 IL10RA IL13 IL1A IL1B IL22 IL3 IL33 IL4 IL5 IL6 IL9 ILF3 INS INSIG1 INSR IQSEC1 IREB2 IRF2 IRF4 IRS1 ISG15 ITGA3 ITGA4 ITGA6 ITGB3 ITM2C JAG1 JAK2 JUN KAT2A KCNJ10 KCNJ2 KDM1A KDM3B KDM4B KDM5A KDM8 KIF21A KIF3A KITLG KLC1 KLF1 KLF11 KLF15 KLF4 KLF5 KLF6 KLK6 KPNA2 KRAS KSR1 LAMP2 LARP1 LASP1 LDHB LDLR LEP LEPR LGALS3 LHX1 LIMA1 LIN28A LIN28B LIN7C LIPC LIPE LLGL2 LMNA LONP1 LPCAT3 LPXN LRP1 LRP2 LRPAP1 LRRC32 LRRC4 LRRFIP2 LSM10 MAD2L2 MAFB MALSU1 MAML1 MAP1LC3B MAP2K1 MAP3K12 MAP4K4 MAPK1 MAPK14 MAPT MARCKSL1 MASTL MAT1A MBOAT7 MBTD1 MCAM MCM10 MDK MDM4 MECOM MECP2 MED14 MED16 MED28 MEDAG MEF2C MET METTL1 METTL3 MEX3A MFN1 MGAT1 MGAT3 MGAT5 MIEF2 MITF MKNK1 MLXIPL MLYCD MMP11 MMP12 MMP14 MMP9 MNT MOGAT1 MRAS MRPL14 MRTFA MRTFB MSI2 MST1R MSTN MTA1 MTO1 MTOR MTSS1 MTUS1 MUC1 MXD1 MYB MYBL1 MYC MYCL MYCN MYH11 MYL2 MYO6 MYOCD MYOD1 NACC1 NAMPT NCAPG NCOA2 NDRG1 NDUFAB1 NECAB3 NF1 NFATC4 NFE2L2 NFIX NFU1 NKX3-1 NLRP1 NOS2 NOTCH1 NOTCH2 NOTCH3 NOTCH4 NOX4 NPAS2 NPC1 NR1D1 NR1H4 NR1I2 NR1I3 NR3C1 NR4A1 NR6A1 NRDE2 NRF1 NRG1 NRG4 NRIP1 NRL NSD3 NSRP1 NSUN6 NUAK1 NUBPL NUMB NUP107 OGA OGT OLFM2 OMA1 ONECUT1 ONECUT2 OPA1 OPRM1 OSM PAK3 PAK4 PAX3 PCGF2 PCK1 PDCD10 PDK1 PDLIM1 PDLIM2 PDX1 PELP1 PEX5 PGK1 PGR PGRMC2 PHLPP2 PI16 PITX2 PIWIL1 PKD1 PKHD1 PKM PKN1 PLA2R1 PLAU PLAUR PLCD1 PLG PLIN5 PLK1 PLN PLXNA2 PML PNLDC1 PNPLA2 PODXL POLG POR POU2AF1 POU5F1 PPARA PPARD PPARG PPARGC1A PPARGC1B PPID PPM1A PPP1R13L PPP1R26 PPP3CA PRDM1 PRKAA2 PRKAG3 PRKCA PRKCB PRKCG PRL PRMT1 PRNP PROKR1 PRR11 PSEN1 PSEN2 PSMB11 PTBP1 PTBP3 PTCD1 PTEN PTGES PTGS2 PTK2 PTK2B PTK7 PTN PTP4A1 PTP4A2 PTP4A3 PTPN14 PTPN3 PTPRCAP PTPRR PYCR1 QKI QPCT RAB11FIP1 RAB1A RAB2A RABGEF1 RAC2 RAD51AP1 RARB RASAL2 RB1 RBBP9 RBM20 RBP2 RBP7 REL RET RGS2 RHBDD1 RHO RHOA RIC8A RICTOR RNASEL RNH1 ROCK2 ROR1 ROR2 RORA RORC RPL9 RPS15 RPTOR RRAS2 RRM2 RRP1B RTKN RTN1 RTN4 RTN4R RUNX2 RXRA RXRB RYR1 S100A16 S100A4 S100P SALL4 SATB1 SCAI SCAP SCGB1A1 SCGB3A2 SCN1B SCO2 SDCBP SEC24A SEMA3A SEMA7A SENP1 SENP2 SENP7 SERPINA6 SERPINB7 SERPINE1 SERPINH1 SF1 SF3B1 SFN SFRP1 SFRP4 SFTPA1 SGPP2 SHC3 SIRT1 SIRT7 SIX1 SKIC2 SKIL SLC12A6 SLC13A1 SLC15A4 SLC1A5 SLC22A3 SLC25A13 SLC27A2 SLC2A3 SLC39A8 SLC5A5 SLIT2 SMAD3 SMARCA2 SMARCA4 SMARCB1 SMYD1 SNAI1 SNAI2 SNAI3 SNAP23 SNRK SNRPN SNX27 SOAT1 SOD1 SORCS3 SORL1 SOX4 SP1 SP110 SP3 SPARC SPDEF SPEG SPHK2 SPI1 SPP1 SPRY4 SPTAN1 SRC SREBF1 SREBF2 SRF SRSF2 SSTR2 ST6GALNAC1 STAT5B STAT6 STIM1 STK11 STK17A STK24 STMN2 STRN STUB1 STX3 STX6 SYNCRIP SYT11 SYVN1 TAF4B TAFAZZIN TAS1R3 TBC1D1 TCF21 TCF7L2 TCL1A TDG TEAD1 TFAM TFE3 TFEB TFEC TFRC TGFB1 TGFB2 TGFBI TGFBR2 TGM2 TH THAP11 THRA THRB TIMP3 TLE3 TMTC3 TNF TNFSF11 TNIP1 TOM1 TOP1 TOP1MT TP53 TP53BP2 TP53INP1 TP63 TP73 TRAF1 TRAP1 TRAPPC1 TREM2 TRIB1 TRIM31 TRIM41 TRMT13 TRPC4AP TSC1 TSC2 TSG101 TTYH3 TUB TUSC3 TWIST1 TWIST2 TXNIP TXNRD1 UBA1 UBD UBE2E3 UBQLN1 UBQLN2 UCP1 UPP1 UQCC3 USP1 USP49 VAMP3 VAV2 VAV3 VCAN VDR VEGFA VEGFB VPS26A VSNL1 VWF WASF1 WASF3 WBP11 WDR4 WDR48 WDR5 WNT16 WNT3 WNT3A WT1 WWC1 XBP1 YAP1 YARS2 YY1 ZAP70 ZBTB7B ZC3H10 ZC3H13 ZDHHC2 ZEB1 ZEB2 ZFP36 ZNF106 ZNF184 ZNF277 ZNF503 ZNF746

Column: EMS194559-supplement-Table_S7.xlsx-Tab4-Upstream_Regulator
Genes (578): ABCA12 ABCG2 ABL2 ACADS ACO1 ACOX1 ACTB ADAM10 ADAM12 ADAM17 ADAM21 ADAMTS13 ADCYAP1 ADGRE2 ADGRG1 ADH5 ADORA2A ADRB1 AFF4 AGPAT1 AGRP AGT AGTRAP AHR AK1 AKT1 ALDH2 ALKBH5 AMD1 AMPH ANGPT2 ANXA1 ANXA7 AP1M1 APC APOA1 APOE APP AQP1 AR ARHGDIG ARID1A ARNT2 ASXL1 ASXL2 ATF4 ATF6 ATG5 ATG7 ATIC ATN1 ATP2A1 ATP2B2 ATP5IF1 ATP6V0A1 ATP6V1B1 B3GNT6 BACH1 BDNF BHLHE40 BID BMAL1 BMP1 BRD2 CA4 CA9 CAB39L CASQ1 CASQ2 CCR2 CCR9 CCT3 CD28 CD40 CD44 CD53 CDC14B CDC42BPB CDC73 CDKL2 CDKN1A CDKN2A CDKN2B CDO1 CEBPA CEBPB CELA1 CENPN CERS2 CERS3 CERS4 CETP CGA CHCHD10 CHGA CIP2A CLDN7 CLEC11A CLOCK CLPB CLPP CNDP2 CNTF COL10A1 COL2A1 COL5A1 COL9A1 COMMD1 COMP COPS5 CPA1 CPT1B CREB1 CREB3 CREB3L1 CSF1 CSF2 CSF3 CST5 CSTF2 CTH CTNNA1 CTNNB1 CUL4B CX3CL1 CXCL8 CYB5R4 CYP19A1 CYP1A1 CYP2J2 CYTL1 DCX DDX3X DDX5 DHX36 DMD DSC2 DST DYNC1H1 DYSF E2F1 ECD EDEM1 EEF1A2 EGFR EGR3 EIF2B5 EIF4E EIF6 ELL2 ELOVL3 ENKUR EP300 EPO ERBB2 ERBB3 ERCC6 ERG ERN1 ESR1 ESR2 ESRP1 ESRRA ESRRG ETS1 F2 FBXO32 FBXW7 FCGR1A FGF10 FGF21 FGF23 FGF7 FGFR1 FICD FLCN FMOD FMR1 FN1 FOLR1 FOS FOXA1 FOXA2 FOXA3 FOXO3 FOXO4 FOXP3 FUS FZD7 G6PC1 GABARAP GABARAPL1 GABARAPL2 GAN GAST GATA1 GBP2 GFAP GFER GGT1 GIMAP1-GIMAP5 GLI1 GNA12 GNA13 GNA14 GNA15 GNAQ GNG2 GNPTAB GPAT4 GPER1 GPLD1 GPR34 GPX4 GPX5 GRN GSR GSTO1 GTF2I H1-6 HAX1 HBP1 HEMK2 HEPH HEXIM1 HEY1 HEY2 HEYL HFE HIF1A HNF4A HNF4G HNRNPA1 HNRNPA2B1 HNRNPH1 HOXA10 HOXA9 HPS1 HRAS HSF2 HSP90B1 HSPA5 HTT IFI30 IFNG IGF1 IGF1R IGF2BP1 IGFALS IGFBP4 IGHMBP2 IL10 IL10RA IL15 IL1B IL2 IL22 IL3 IL4 IL6 IL9 ILF3 ILK ILKAP INSR IP6K1 IREB2 IRF2 ISG15 ITGBL1 JAK2 JAZF1 KAT2A KAT5 KCNJ10 KCNJ2 KDELR1 KDM1A KDM3B KDM4B KDM5A KDM8 KHDRBS1 KLF3 KLF6 KRAS KRT19 LAMP2 LAMTOR1 LARP1 LCK LCN2 LDB1 LDLR LEP LEPR LLGL2 LMO2 LONP1 LPXN LRRC4 LY6D MAGEA11 MAP2 MAP4K4 MAPK1 MAPKAPK3 MAPT MASTL MAT1A MBD5 MBNL3 MC4R MCC MCOLN1 MECP2 MED1 MED28 MEF2C MEX3C MFN1 MFSD2A MFSD8 MITF MKNK1 MLLT11 MLXIPL MMP12 MMP9 MRTFA MRTFB MTCL1 MTOR MTTP MXD1 MYB MYC MYCL MYCN MYD88 MYH11 MYL2 MYO1B NBR1 NCAPG NCEH1 NCF1 NCOA3 NDUFAF3 NELFB NFATC1 NFE2L1 NFE2L2 NFU1 NIBAN2 NME1 NOLC1 NOS2 NOTCH1 NOTCH2 NOX4 NPC1 NPM1 NQO1 NR1H4 NR1I2 NR3C1 NR4A1 NRG1 NRIP1 NSUN6 NUBPL OGT OSBPL8 OSM OVOL2 P4HB PACS1 PACS2 PALMD PARG PAX3 PDIA6 PDPN PDX1 PDZK1IP1 PEX5 PHIP PIK3CD PIM2 PLA2G2A PLA2R1 PLAG1 PLCG2 PML PNPLA1 PNPLA8 POLDIP2 POLG POR PPARA PPARD PPARG PPARGC1A PPP1R15A PPP1R1A PPP2R1A PPP2R2A PPP2R5A PRKAA2 PRKAG3 PRKCA PRL PRMT8 PRNP PRSS3 PSEN1 PSEN2 PSMB9 PSME3 PTEN PTGS2 PTP4A1 PTP4A3 PTPN6 PTPRR PTS RAB27A RAC2 RAD21L1 RB1 RBM20 RBMX RECQL5 RET RGS2 RHO RHOJ RICTOR RNASEH2B ROCK2 ROR1 RORC RRP1B RTN4 RYR1 S1PR3 SALL4 SCAP SCN1A SCNN1A SDF4 SEC23B SEMA5A SERTAD1 SFTPC SGF29 SGMS2 SGPP2 SGTA SIGLEC8 SIM1 SKIC2 SLC13A1 SLC15A4 SLC2A3 SLC6A3 SMAD3 SMARCA4 SMARCB1 SMARCE1 SMC1B SMO SMTNL1 SMYD1 SNAI1 SNAP23 SNCA SNED1 SOD1 SP1 SP110 SP3 SPP1 SPR SPTBN1 SREBF1 SRF SRI SRRM1 SRSF2 SSRP1 ST8SIA2 STAG3 STAT5B STK11 STX18 STX6 STXBP3 SUPT4H1 SV2A SV2B SYVN1 TADA3 TAFAZZIN TCF3 TCF4 TCF7L2 TCL1A TEAD1 TFAM TFE3 TFEB TFEC TFRC TGFB1 TGFBR2 THBS2 THBS4 THEM6 TLE3 TNF TOP1 TOR1A TP53 TP73 TPH2 TRAP1 TRAPPC1 TRB TRD TREM2 TREX1 TRIM2 TRIM54 TSC1 TSC2 TUBB3 TWIST1 TWIST2 TXNDC5 TXNIP TXNRD1 UBA1 UBQLN2 UCHL1 UCP1 UQCC3 USP22 USP29 USP7 USP9Y VAMP3 VCAN VCP VEGFA VPS26A VWF WBP2 WNT3A WT1 XBP1 YAP1 YARS2 YWHAG YWHAZ YY1 ZAP70 ZBTB20 ZC3H13 ZEB1 ZFHX3 ZFP91 ZMAT3 ZNF106 ZNF202 ZNF277 ZNF367
